Paper: PMC8429013
Source: Rummagene, which extracts columns of genes from supplementary tables. Genes are given as human symbols even where the study used another organism, and not in the table's order.

Column: SCI2021-9326298.nxml--Genes
Caption: The qRT-PCR was conducted with iTaq Universal SYBR Green Supermix (Bio-Rad) using specific primers (**Table 1**)  Primer sequencesBSPCOL1DMP-1OCNOPNOSXGAPDH
Genes (5): IBSP SPP1 BGLAP DMP1 GAPDH
